Gene lists read by software from the paper's tables and supplementary files (Rummagene). Names were converted to human gene symbols, whatever the organism studied; row order is not kept.

Genes (5): MAP2K2 MAP2K3 MAPK1 JUN MAPK8
Column: NRR-20-3045.nxml-Table_4-Target

Paper: PMC11881735
